Source: Rummagene, which extracts columns of genes from supplementary tables. Genes are given as human symbols even where the study used another organism, and not in the table's order.

Genes (61): ADAMTS16, AEBP1, AMN, APBB1IP, ASB2, AXL, CCL18, CD14, CD4, CD86, CDH11, CH25H, CLDN17, CORO2B, CSF1R, CTSL, DLGAP1, DYSF, ENPP2, ENPP4, FAM124A, FBP1, FCER1G, FGL2, GADL1, GFRA2, GJA5, GPC6, GYS2, HAL, HLA-DRA, KCND2, KLK14, LAIR1, LDLRAD4, LILRA6, MEIS3, MEX3A, MFAP5, MILR1, MMP16, MS4A7, MXRA8, MYADM, NCKAP1L, NPTX1, OTX1, PDE1A, PIK3AP1, PLP1, RELN, RET, RGS1, RNASE6, SLC24A2, SPI1, SRGN, STAB1, SYT11, TENM3, TIMP2
Column: Table_1.DOCX-0-Gene_Name
Caption: survival. Finally, 67 genes were found to have a significant association with overall survival (**Supplementary Table 1**)  Click here for additional data file

Genes (12): ADAMTS16, CH25H, CORO2B, DLGAP1, GYS2, HAL, MXRA8, NPTX1, OTX1, RET, SLC24A2, SPI1
Column: fmolb-07-599475.nxml--Clinical_index_gene
Caption: (Supplementary Figure 4). Thirteen genes and the clinical indicators sex and age were identified (**Table 2**)  Thirteen key prognostic genes and two clinical indexes selected by the LASSO methodAgeSexRETLOC51089 (C1QA)CORO2BCH25HSPI1HALNPTX1DLGAP1OTX1SLC24A2ADAMTS16GYS2MXRA8

Paper: PMC7767869
